Gene lists read by software from the paper's tables and supplementary files (Rummagene). Names were converted to human gene symbols, whatever the organism studied; row order is not kept.

Genes (2098): CCNF USE1 FBXO42 NABP2 STXBP1 UBAP1 UBA7 TPGS1 ARRB2 LTBP3 CRACR2B ZNF350 NFKB1 INSIG1 RAB37 SLC12A4 CAPN5 KLF2 DHRS12 TMPRSS9 CYB5A TMEM50A SGMS1 CCT6A MPHOSPH10 BANF1 CTBP1 SLC22A4 GUK1 RNASEH2A WDR6 CTNS RHOBTB3 TNFRSF10A MTRFR ETFBKMT SLC26A11 ZNF251 ANAPC1 SPN TOMM7 LYPD2 ZNF425 UTP18 CYBC1 GDPGP1 C16orf54 INTS15 NCAPD2 C19orf53 HMGN2 CHLSN NUDT14 STK11 HDAC4 VPS28 AP2B1 ASRGL1 SLC25A17 NQO1 MXRA8 BORCS6 OSBPL2 FAAH RPL12 ZNF71 NSA2 CLNS1A TRMT11 TMEM63C MDM4 ALDH16A1 TEDC1 ANKRD54 GTF2B ZNF568 RHBDD2 GTF2A2 PHACTR4 KCNA3 TANGO2 PWP1 ZNF12 LRRC37A NEK11 GTPBP4 NEK3 C6orf89 FAM20A MXD3 NADK2 COL6A2 ZNF517 INTS1 PPAN TFR2 ZNF567 BTN3A2 ZNF69 C22orf23 USP37 FN3K TTLL3 WRAP73 FADS3 SERINC3 DCXR ATXN7L2 RIC8A ALDH3B1 PDE5A GOLT1B ARIH2 GOLGA8B ATPAF2 STYXL1 GPAT2 MAPK13 PSPC1 GNA11 CD53 CD160 TECR CD72 KDM5A RPS6KB2 SLC27A4 GDPD3 RPSA SFSWAP TELO2 NLRP1 MAP3K11 LYNX1 PWWP2B TMEM50B RGS3 LCAT EID3 GRB10 TRMT61A EIF2AK4 ZCCHC8 PRDX2 QPCTL FBXO25 NLRP3 ZNF77 M6PR TSPOAP1 NOA1 SPPL3 METTL26 RSRP1 TMEM121 MPHOSPH8 FDFT1 CYRIA PASK APTX IFITM1 PAX8 ARFGEF2 GADD45B GID8 LTBP4 GOLGA1 MAFK MZT2A ZIK1 VPS41 PAGR1 ZDHHC11B PARD6A CKB LMLN TDG DUSP3 PLEKHN1 C3 QSER1 ZNF600 KLHL27 KCNAB2 ETFDH EIF4A3 RRM2B PTPRN2 GPR137 BRICD5 RBM43 DHODH ZFYVE19 ATP11A STK17A TPM3 ACVRL1 MAEA PABPN1 AHCY PLTP TNFRSF18 CCDC146 GOLGA7 XRCC1 DIXDC1 RPS6KA4 IKZF1 HLA-DQA2 MAP4 AP1B1 NLRC5 HES6 KIF11 ZNF407 RPL13 ZNF34 SLC38A10 CD8A ATG101 CARMIL2 FN3KRP DIP2A SLC7A5 SLC7A6 FAM219B ZNF862 AK9 LILRA6 FAM43A KLC2 ITGAL UQCC6 ZNF404 ALG11 FCGR2A ZNF585A NUBP2 NUP85 DEF8 RAPGEF3 AXIN2 EXD3 PSTPIP2 ZNF117 GZMM CCDC154 ITGB3 CBX1 GSTM2 SLC26A1 ZDHHC11 SLC2A4RG MUC20 HP ABI1 ATXN2L RUSC2 CHMP1A CEP72 MTFR1 ASF1A CD9 ZNF611 ZNF345 NFKBIE CBX5 DAPK2 NQO2 ING3 SLFN12L H2AZ1 SMG8 LSP1 WDR62 ZFTRAF1 CDC42SE1 P2RY11 FMO5 ABRAXAS1 ZNF835 SUN1 MEGF9 ZNF320 ZKSCAN3 DAG1 ZXDC ZNF607 CLEC9A PLK2 NFATC1 PRELID1 GPX1 FZD3 KRABD3 TTC16 CAB39L CCP110 SREBF1 SLC35F5 RIOK1 ALKBH4 SLC12A9 LILRA4 RPS20 B3GALT6 TMEM175 SNED1 GCAT FUT7 GTF2IRD2B LRMDA SENP7 NEFH PGP FBRSL1 ZNF816 ZNF93 SLC39A1 ZNF668 PRKRA ANKLE2 ZNF853 PWP2 LPCAT4 RASA3 ZNF638 TRPC4AP MRI1 PSMD13 CSNK1D SDC2 VRK3 VGLL4 NAP1L1 NOD2 MFGE8 ALOX12 ARMC1 SPON2 POFUT4 COX6B1 ESYT2 SGCB ANO9 MASTL LIMK2 TMEM18 CALHM6 EFCAB7 ATP9B TBCD CRIP1 QPRT COMMD7 CCR4 TONSL C11orf68 ZNF514 ZNF486 ZNF799 TOP6BL ZDHHC1 BOLA1 ZNF28 PLB1 HHEX EVI5 EML3 CAD RNASE6 MYEF2 TMEM248 TMEM42 IMPDH1 ZNF879 SH3BGRL3 YTHDC2 ZSCAN9 RIPOR1 TRIM13 PLEKHA3 NOC3L ZNF362 H2AC6 SPATA2L ZNF335 POLR1G RHD INPP5E ATL1 CHD1L H1-10 TACC1 HOXB2 NAA25 SLC9D1 DIP2C SCNM1 MICALL1 NDUFB2 GAS6 MPZ CHTF18 SLC66A2 KCNE1 SLC25A24 ZNG1A RBM6 MRPL51 ZNF213 VPS35L ZNF555 FES MAPKAPK3 ZNF417 GFOD2 ZNF605 KCTD11 MMP17 AP3D1 CDK10 ADSS1 ARHGEF11 PISD L3MBTL2 DCUN1D2 CDCA4 CD37 CCDC180 MBD6 COL9A3 MBP CCDC13 ZNF121 MSRA YJU2B DEPDC5 MFSD6 TMEM80 PDE7A CLEC12A ZNF506 NLRP7 H2BC21 PRKCQ DMPK KIAA1671 BLVRB ZFP30 TNNT1 ZNF577 C21orf58 SKAP1 HSBP1 ZNF35 TADA2B YY1AP1 MPI ANXA11 VPS53 DECR2 TPST1 PEPD RABEPK PADI2 IDUA LSM3 CMPK1 PLXNB2 LGALS3BP INPP5A RNF32 ATAD3B HAGHL BCL10 SMPD3 CNTRL DVL2 AKT2 BTNL8 DENND3 OCIAD1 PLEKHM1 PRAG1 RBAK FRG1 ZFP69 PPA1 METRNL ECI1 ZFYVE21 CTDP1 SCLY TRAF2 TP53 SLC12A1 POLDIP2 CLEC1A PAN2 ZMYND15 FGFR4 SPRTN SDHC UPF3A BCS1L PDPR ANP32B MAPRE1 SFI1 MSANTD4 ZC3H12D DUSP8 RMDN3 CREM MFHAS1 SFRP2 LONP2 DHCR24 NOXA1 HEMK1 TGFB1I1 RAB14 KLHL17 MTRF1L RASSF7 CFD NCAPD3 ARHGEF39 HM13 KRABD5 RAD51 ATP13A2 DCBLD1 REPIN1 DDX31 RGS14 MROH6 CD8B CHST14 MRPL36 KNSTRN VKORC1L1 POM121C FGFRL1 TST ZFYVE27 TFRC DBNDD1 ZNF683 KAT8 ARHGEF18 GCHFR CYP27A1 DDX18 SNX8 ZNF738 TBC1D2B MORC2 PSPH INTS5 HDAC10 MAFF YJEFN3 TUFM ZNF696 SIRT3 ZNF502 PRPF6 CCT8 ZNF586 STK36 MRPL11 HSF2 ZNF441 TMEM169 ASNS TMEM184B PGBD1 SMIM11 SSU72 ZNF480 ZNF2 MZT2B ACTR5 TM2D3 CEP170B SMIM12 BRF1 CTU2 RIMKLB ZC3H3 VDAC2 PIAS2 ZNF205 TIMM22 EFNA1 DAPP1 SACK1H PTGDS KYNU GPAT4 DNAJB13 DNASE1L2 ZKSCAN4 CHFR TMEM101 DDX11 DNAJC13 CTSB GCNT1 SMPD4 FNBP4 SPAG9 GNA12 ZNF490 H1-0 SLFN13 MTRF1 ASB1 ATRIP SLC9A5 ZC3H6 TBX6 CDCA7 FIBP LAMTOR3 MAPK3 KIF2C FHIP1B HSPA6 ZNF446 TREX1 FAM120B TAS1R3 ZNF852 PTPN11 LRIG2 GCFC2 MST1 DRG1 SERPINB6 ZNF276 TOB2 ENTR1 GCNT2 NSF VPS8 TRIM22 SH3YL1 GFI1B AMDHD2 KBTBD2 RPTOR RFWD3 PECR OGFOD3 YARS1 TLR4 PANX2 TVP23B TXNRD1 KATNIP ARLN GLI4 NMRAL1 KANSL1 TMEM128 NHERF4 RPS28 MZF1 NEIL2 GAK POLR2I BRD1 LGALS1 ZSCAN32 C6orf120 C20orf204 MYO1F NUP43 VAPB EMB PIGC TLCD3A TNFRSF4 SAMD3 DLL1 BTN2A1 JMJD8 UBE4B ATP6V0D1 CHMP3 DDX6 ZNF222 HRAS UTP4 GPATCH8 RAB3IL1 CD101 MTG1 PDAP1 CYBA TRIM38 SOX8 TBP ATP9A MAST2 MTX1 PTK2 NAGK MARS2 ZNF85 GTF3C4 MAL PTPRE RNF13 ZMIZ2 BEST1 NXPE3 PCNX3 METAP1 GALNS SLC12A7 NAA40 S100B MAN1A1 TMEM141 ACADS KYAT3 CCDC30 PTGR2 ATRAID SCAP LRRFIP2 HOXB3 THOP1 THAP3 SLC2A9 TNPO2 IRF6 SDHA PPP6C PPP1R26 ATP13A1 PCGF3 SGF29 CHCHD4 USP45 PTK6 MARCHF2 UBE2R2 HMGCR RPS12 NANS EXOC3 BTNL3 ADGRE3 HNRNPF RNF212 DHRS4L2 AHNAK2 TOM1 CDCA7L TPPP VAT1 RBP7 IFT38 BRD9 CDK11B TCIRG1 SULT1A2 FCGR1A NICN1 ZNF440 GPT2 MAPKAPK5 PTGFRN PLAGL1 ZNF7 MARCHF8 VMA12 DUSP28 ZBTB32 NAB1 PDCD6 SLC35B4 EPHB4 GINM1 RBFA ZNF391 DPEP3 ZNF623 TRMT2A ADIPOR1 PARP1 TTC21B TPI1 KLRB1 DSP SMARCC1 HSD17B11 DEFA4 SLC25A16 SEC14L1 PGM2 TMEM115 BRMS1 NBPF3 MKKS TPRN DTWD2 LRRC56 CTSW RFLNB YRDC SECTM1 SLC51A FNDC10 POFUT3 ESS2 DNAJC5 LRRC45 TCAIM ZNF552 ARHGEF7 RPS5 RIF1 OMA1 MOCS3 SLC39A3 ZNF347 ZNF107 TTC34 NDUFA13 ZNF324B GDE1 PLAC9 MAP3K8 NCLN EIF4E3 DUS2 STX4 ARK2N PYROXD1 TNFAIP6 WWP1 FBXO30 ZCWPW1 LRRC23 ATP8B2 B4GALNT4 RACK1 SLC35E4 ABHD6 SQLE ZNF558 EXOC2 PHPT1 DIRAS1 NUP214 NMI SHOC1 CALU COPS7B C16orf86 SKI CTSS ZNF681 ARMC10 GFER PTDSS2 INKA1 DHFR2 SAAL1 AQP10 RPS2 CD55 NOB1 GGPS1 GPR35 MEFV MEI1 ZNF253 NLRC4 HOXB4 RBM45 PLD4 CCDC92 ZNF138 DENND1C POLRMT ZNF169 LARP4B CCDC15 GOLGA8A HSPG2 ZNF331 NFATC3 ZNF268 PNPO ZFP14 SERINC1 DEAF1 MAPKBP1 ILKAP SEC31B BTN3A1 PLA2G4A ZNF432 MRPL20 MTREX KLC3 ZNF624 ATP5F1A ADCK2 SLF2 CIAO3 NRBP1 PHF10 SLBP AGO2 LRRC14 CRAMP1 HSD17B13 PHYKPL POMZP3 MAT2A ZNF211 PI4KA SCAMP2 RHPN1 SDSL ZNF140 PSMD9 INO80E ZNF649 PIK3IP1 RNH1 BDH2 ZFAND2A SLC39A10 EHHADH HSD3B7 COA1 NAPB YME1L1 H3-3A CA13 ZNF304 ZNF512B ZDHHC8 NUDT8 PARP10 WDR1 ZNF582 HCN3 PBLD MRPS30 ENO1 SH3BP1 ZNF540 ZNF544 DDB2 GLB1 P4HTM ZNF266 HINFP MRPL21 LRWD1 SETDB2 TSPAN33 ZNF212 PACS1 XRCC5 GRINA B3GLCT ECSIT INCENP RSRC1 SPACDR SEC16A ACBD5 ZP3 FANCA ARMC5 TCN2 NCKIPSD ZNF701 MOK DESI1 ZNF786 CEP192 SELENOM GNPTG INTS4 IL17RA POLR2J3 ZNF566 TADA3 SMPD2 KDM5B PPP1R12B TTC39A ICOSLG LGALS9C NCOA7 RASGEF1B EIF5 SMAD1 ATL3 RAB40C MIER2 ZG16B CRIP2 CCDC71 NDUFAF3 CDK11A PPP1R14B PRKRIP1 DPH7 RNF115 CXCL8 ELMO3 ZNF181 PRR33 RHBDL1 SPG7 FAAP20 IL27 KSR1 CDIPT RABL2A JAGN1 STX18 PRKCZ GSAP ZNF284 SLC12A2 VSIG2 ESYT1 STMN3 ZNF585B PRKAB2 METTL2B SLC9A3 CACNA1A ZNF565 BACH2 ZBTB37 FLYWCH1 EIF3B PCM1 CDPF1 ZNF292 RPF2 CDC16 HLA-C EPG5 SUGT1 RPL3 JAG2 STAU1 TPPP3 MLXIP ZNF90 PACSIN2 SIPA1 PLEKHA7 ABCA2 ZNF189 NF2 CCDC127 ITFG1 DYNC2I1 KLKB1 ZNF324 EFTUD2 ARVCF SLC6A16 VPS13C RASA4B ZNF100 LRRC37A2 CCDC32 AIFM2 USP36 RPS6KA2 ERCC2 CENPC SUMF2 YBEY KLF11 CDHR1 PSMB1 RIPK1 KCNN4 CSNK1G2 ARHGAP45 CLEC7A IL17RC ECI2 CPM CFH ZBTB38 GSN PEX12 CFAP157 RNF126 SAMD10 TNFRSF14 HNRNPA1 TBKBP1 CLCN7 SCFD1 TSSK6 PBX4 BAIAP3 C12orf43 ALAS1 KCNQ5 WSB1 HLA-DRB1 NBPF1 MIF4GD CABLES2 ADGRB1 SNRNP25 PPM1M SLC71A2 TRIM28 ZNF234 ARL16 D2HGDH ZNF548 ZNF543 ZNF239 AFAP1 BRAT1 SF3B2 REEP5 COL5A3 ZNF846 SLC9B2 CHP1 TAL1 RNF166 GNAS ZNF418 SBF1 NEK4 SIRPD DPP3 HGSNAT SLC26A6 BMAL1 MEPCE SMARCB1 ACP2 CC2D1A MYPOP TDRD9 RNF175 CTSG LRRC41 UVSSA DPEP2 MAP10 PAM WASHC3 WFIKKN1 MC1R PDIA6 GGA1 RPH3AL ZNF589 ZNF329 PGAP6 CST3 ZNF439 PSMD3 ZNF75A RPL36AL ZNF547 SLC25A19 GBP5 MRPL19 OGFR FMNL3 TMCO4 CCHCR1 SDF4 RPAP3 PHF19 DPYSL4 NFE2L1 SYNGR1 MSANTD2 PPP2R2D EMC2 ZNF79 XKR6 WDR83OS PRXL2B DHX38 GPER1 ZNF765 DAP3 PRDX6 MUS81 PXK ZNF783 OXLD1 DGKQ DHX58 ITGB3BP STAG3 QRICH1 ALAD FTSJ3 NCAPG2 AFF3 ZNF626 DBNL DHPS FOXK2 TM4SF19 CDKN1B EHBP1L1 HLA-DRB5 PDXK ANKRD11 MAN1B1 EPS15 ZNF584 GNL3 ULK3 MTCH2 THBS3 TEPSIN GUSB CARD9 PACS2 CELSR1 NPEPPS THAP5 ZNF43 WAPL HPS3 PSMG3 KLF5 CLN8 PZP BACC1 VAMP5 FKBP2 MEGF6 SLC39A13 LLGL2 A2M BAHD1 HES4 ZNF778 UNC93B1 BLMH ZNF875 OPRL1 POLM USB1 ZNF484 GATAD2A ZNF431 ZNF317 SELENOO ZDHHC6 SLC22A5 VPS37B HMGXB4 CROCC NUP160 ZNF708 CCZ1B KLHDC4 CCDC17 PGAM5 GLRX LMF1 BMP6 CEACAM3 ZNF319 ZBED4 SERGEF C3orf62 MICAL1 MTERF4 CIAO1 KMT5A GNGT2 PF4 GEN1 IFT54 DIDO1 ORAI1 DGAT1 PES1 SHFL MREG ERCC1 MARCHF6 MCC STK4 COMMD10 RPAP1 C2CD2L H2BC11 PAPLN HYAL3 HNF1A ZNF546 FUOM VPS35 SF3B3 BTN3A3 NFE2 PIDD1 H2AZ2 BCAS4 SPEF2 ZFP41 STAP1 RPP38 PUSL1 SIGIRR PKD1 TRAPPC12 KNDC1 PTPN7 TMPRSS6 NECAP2 MICALL2 HLA-B DCAKD ZNF550 GYG1 SSNA1 QTGAL KCTD7 STK32C POFUT2 TOP1MT BCL6 CCDC137 DYNLRB1 TMEM167A GPR153 CDIP1 CNKSR1 UBXN7 UPK3B VIL1 COMT ANPEP GARIN1A ZNF646 DNASE1 SAPCD2 SLC9A9 NT5DC2 LRFN4 C5 RAB6A KLHL20 H2BC5 ZNF286A HSBP1L1 ZNF302 ZNF557 GKAP1 BRD3 LIMD2 SSH2 TPD52L2 MAP3K10 MTIF3 METTL16 RNF220 MANBA IQGAP1 EHMT1 MRM2 ASPSCR1 ECHS1 ABCC5 PHLPP2 PHLDB3 METRN MCM3AP ZNF688 ZNF132 CCDC47 ATP1B3 POMGNT2 FLNB NDOR1 NAGS SLC25A23 RPLP2 PILRB TYW1 ATP5MF ERV3-1 RAB5C UAP1L1 SLC35D2 ZNF282 CORO1A TBCE NPDC1 DDX42 ADGRE2 COPE SNAPC4 NCF4 LMAN2 FAAP100 SLC35E2B TNPO3 ZNF184 TIMM13 SPRED2 SEMA6C CRKL MSH6 PLA2G4C BLM NUMA1 GREP1 CNIH2 IRF4 TRIM11 ZNF587B ICA1L WWP2 VPS36 PRMT2 HLA-DQA1 CLP1 CWC15 F12 GPR146 ALKBH5 RABAC1 ADM2 PARP4 DNASE1L3 C8G LRRC61 SHARPIN ARRDC1 CHCHD2 ELP5 EIPR1 WDR97 VPS11 CLEC12B SLC41A3 TCF25 CTSF HOXC4 MICA KCTD13 FAM167A ADAP1 LPCAT2 RPUSD1 SLC16A3 CHORDC1 RCC1L METTL14 KLK1 C2orf68 PIEZO1 ZNF283 PCMT1 BAG5 GGCX FAHD1 DENND6B PIP5K1A RDH13 YIF1A CCDC57 WARS1 LRRFIP1 TFAP4 SHPK CCDC85B TSNARE1 BTBD6 ZNF84 MVP LAMB2 ZSWIM4 DNMT3A SLC15A4 THAP8 TACC3 ALOX15 MOSPD3 DIPK1B DDTL MTMR11 VPS9D1 CTSL RNF43 NDUFS8 HARBI1 CFL1 RRP1B TOR3A NPHP4 ZNF470 SPCS2 FASN ENO2 SP140 CYLD SUSD3 GATD1 ZFP1 FLVCR2 ZNF793 TEAD2 SZRD1 H2BC12 EEF2 LGR6 GFM1 ACD ANKRD26 MPP2 ZNF436 GOLGA3 AARS2 SLC25A1 ODF2 NUP153 BLK KLRG1 ZNF814 SLC17A9 B4GALT1 CHKA RNF40 ENTPD2 ZNF581 MLKL FAM20B GOSR1 PHKG1 EIF3C ZNF669 PTPN23 NFATC2IP ABR PIGG PI3 ATG4B RMI1 SHISA5 HDDC3 HIF1AN LONRF1 TMEM53 RPL14 UBE2F TAF15 ACVR1B PDHB CPQ VMA22 GART NME4 OSBPL11 HSP90AA1 FBXO41 BID EME2 INPP1 PELI3 ZNF174 LGALS9B ZNF419 ROM1 CRTC3 DMAC1 RNF169 TARS3 MAF1 CACYBP RPL8 RUNDC1 PRSS53 POLR2J RPIA ACAP1 TEF INSIG2 SLX9 BEND3 ZBTB35 ZNF707 SLC49A3 DPAGT1 GRPEL1 ATP8B4 PFN2 PLEC FBXW2 CCDC77 ACADVL C8orf82 SNRNP48 PPP2R1B BET1L DTYMK NAGA TMEM185B ZNF273 OXSM TRIM16 ST3GAL2 DNAJC17 RUVBL1 NBPF12 CSK ZNF443 TMX2 ZNF773 PPP1R16A SCCPDH ZNF429 CETP SYNGR3 NAA60 GSDMD PDHX PPIH GLYCTK ZFP90 RPS8 TUBGCP2 TNK2 PPP2R1A PHOSPHO1 HNMT RNF185 PRKAR1B MED24 WNK1 CA2 RNF138 ANAPC15 XRRA1 SYK TRIB2 MARVELD1 HELB NBR1 URGCP ALG12 GAA H2AC25 HEMK2 AACS TIGD6 GNAT2 C8orf33 DUT G6PC3 ELMO2 HNRNPA1L2 TMEM150A SNX32 SPATC1L RGS12 PRSS36 GSK3B TIGD5 TMEM51 CYB5R1 UBE2I CCNC MAD1L1 BTN2A2 RECQL ELAPOR2 RNF123 TPRG1L SLC5A6 ZNF473 VASN RCBTB1 MRPL42 AXIN1 RMDN1 ZNF467 PARP8 LMTK1 RITA1 ZNF225 FBXL12 AGPAT2 ARHGAP33 CEP43 MCEE SELENOW ZNF823 PSMA4 CYB5B IL6R CYB5D2 KCTD5 ZNF613 ZDHHC5 ZFP28 TNNI2 TYSND1 SYT2 TMEM254 MED16 SPART INTS11 DOCK3 HOMEZ FLYWCH2 CYP4V2 SUMF1 GBA1 NAPRT KBTBD3 IRF7 GPSM1 KLRD1 LANCL2 E2F4 SEPHS2 GID4 UNC45A CLBA1 ZNF200 SERPINF2 ATP7B AGRN TMEM150B DGCR8 ZNF155 PRKAR2A ZNF10 ZNF529 EEFSEC VWF LDHD YPEL3 PEX11A ELF2 PPP6R2 B3GALNT2 NT5C3A SLC35B3 COL18A1 ITSN1 PDE6D CELSR3 RDH5 CSKMT CUL2 PPP6R3 BCR PCNT WFS1 RAB11FIP3 PHF11 ZNF461 TSPAN14 DRC4 NAPG ZNF142 TMEM81 WDR37 ZNF485 LPAR2 ATAD3A ACOT7 CLIC3 PRMT7 RSF1 ORAI2 RCE1 TMEM127 WDR27 KCNMB4 DMWD NKAPD1 PDE6G RHOT2 EEF1AKMT2 FDXACB1 SS18L1 ALG8 PNPLA7 LSS PLD3 KLHDC8B ZNF25 CEP85 ABHD12 MAMDC4 ORC5 GSDMB PLA2G6 ATP2A1 ANKRD13D SPSB2 HLA-DQB2 ZSCAN18 TUBGCP6 KAT2A PRDM4 FAM174B ZNF772 ORMDL3 SARAF DALRD3 CTDNEP1 CCDC102A IDH3B PLCH2 AP5B1 ZNF561 ZNF664 PET100 ADAM8 PTGS1 CBFA2T3 CHPF APIP TEFM ISOC2 SUPT4H1 WDR35 GMEB2 WDR5 ZNFX1 ZNF493 OSBPL5 ZNF333 SIRPB1 ZSCAN16 RGCC BFSP1 ASL ABCC10 TCF19 SPTBN5 TOM1L2 HCN2 ZNF519 CRISPLD2 CDK5RAP2 ZNF619 TCFL5 BEGAIN RAD52 ZMAT3 CPTP PSMD5 ZNF491 RABGAP1L TUBB4A ZNF337 CNOT9 PICALM HEXD ZNF175 ZNF746 DRAM2 ARSB WDR24 ZUP1 TXNL4A CNN2 PLPP7 UBE2M EPS8L2 DGCR6L SMG9 KRTCAP3 CRCP PPIA PEMT CCDC88B ZNF197 NRBF2 CCDC9B OASL PLCB2 TUBB2A ARL14EP NDUFS2 PLAAT3 EIF3CL BAIAP2L2 ZNF26 GRN RNF187 POMGNT1 IGHMBP2 CISD2 RABL2B LCN12 IFT140 DPP7 MYOM2 TRIOBP GCM1 HS2ST1 NUDT9 EPS8L1 ZKSCAN7 CD52 GET4 CD300E CDH4 IMP4 CARD19 UBA6 TICAM1 DNA2 ZNF682 TTC39B PCBP3 IFFO1 RUBCNL DNAAF5 MYBPC3 KIFC2 PSMF1 SND1 CRYBG2 SLPI TAPT1 TMEM116 MRPL40 LILRB2 BAIAP2 RIT1 ELAC2 ZNF83 CYP2D6 ZFP82 NEMP2 PTPRJ KIAA1143 SPATA7 MYL5 TSC22D4 MRPL28 EFEMP2 CLTCL1 AMT ATAD5 NINL CLN3 COPZ2 MAK16 FBXL16 ZNF513 CRELD2 ERICH1 PPIP5K2 FURIN PAXX HELZ2 GTF2F2 ZNF124 ZNF805 SIK2 ANGPTL6 LDLRAP1 NDUFC2 PIGQ ESPN ZNF714 NLRP6 PPM1G HAGH CAND2 CDC42BPB IGSF8 ANAPC2 RAPSN ZNF554 ZNF248 APEH MTA2 CHMP4B ING5 FERMT3 ACCS ZNF322 ZNF250 HLA-DQB1 UROD ZNF180 MAN2B1 TRAPPC2L CAPN15 ARCN1 C21orf91 NREP IQSEC3 POLR3K CREB3L4 SPIRE2 LMNTD2 SCNN1D ZNF606 ZNF721 COX5A DTX2 CDK2AP1 CDKL1 RPS10 PYGB AHCYL2 CKAP2 ZC3H8 RASA2 ACY3 ZNF717 ZNF44 HMOX2 H4C8 HIVEP3 LSM14A KBTBD11 TIPRL COG4 TANGO6 KCNJ15 GAPT NTMT1 ACTR3B NEDD4 BLTP3B ZNF501 ZNF718 GSTT1 CAPNS1 MAP3K7CL LRIF1 PLA2G4B CUTA ZNF776 SNX4 LAMTOR1 ZNF202 NIPSNAP2 ATP6V0E2 ANKRD10 KPNB1 RPS19 BEND7 GPA33 POLR2E MRPS34 TTLL4 PDCD1 NLRP2 ABCA7 C1orf159 NMT1 UFD1 USP53 IKZF4 GBP4 RERE MYO15A CORO6 CCDC78 ZNF518B ZNF780A DRC9 ZBTB6 ZNF790 IDO1 LYRM4
Column: 13059_2020_2114_MOESM2_ESM.csv--HGNC_ID

Genes (26): HLA-A BTN3A1 HLA-G BTN3A3 TAP1 BTN2A1 PSMB8 NRM BTN2A2 CCHCR1 MICB HLA-F MICA BTN3A2 ATP6V1G2 HLA-C TAP2 PSMB9 HLA-DMB HLA-E HLA-DOA HLA-B TRIM26 H4C8 HMGN4 TCF19
Column: 13059_2020_2114_MOESM14_ESM.csv--Target_Ensembl_ID; 13059_2020_2114_MOESM14_ESM.csv--Target_HGNC_ID
Caption: with the expression levels of one or more neighboring MHC genes (Fig. 4b/Additional file **14**)  Additional file 14: Table S14. Significant associations between the DNA methylation levels of NLRC5 target CpGs and the expression of nearby genes (<250Kb)

Genes (58): ZNF577 ZNF211 ZNF256 ZNF814 ZNF626 ZSCAN18 ZNF383 ZNF347 ZNF875 ZNF585B ZNF665 ZNF773 ZNF285 ZNF649 ZNF154 ZNF880 ZNF419 ZNF461 ZNF551 ZNF304 ZNF432 ZNF677 ZNF544 ZNF737 ZNF528 ZNF841 ZNF675 ZNF138 ZNF550 ZNF329 ZNF543 ZNF681 ZIK1 ZNF607 ZNF530 ZNF671 ZNF107 ZNF680 ZNF90 ZNF718 ZNF606 ZNF772 ZNF135 ZNF274 ZNF548 ZNF134 ZNF418 ZNF28 ZNF417 ZNF416 ZFP82 ZNF547 ZNF835 ZNF93 ZNF549 ZNF83 ZNF701 ZNF776
Column: 13059_2020_2114_MOESM17_ESM.csv--Target_Ensembl_ID; 13059_2020_2114_MOESM17_ESM.csv--Target_HGNC_ID
Caption: of one or more nearby zinc fingers (Additional file 16: Table S16, Additional file **17**)  Additional file 17: Table S17. Significant associations between the GI corresponding to SENP7 and the expression of genes near its target CpGs (<250Kb)

Paper: PMC7453518 (part 3 of 3)
